Gene lists read by software from the paper's tables and supplementary files (Rummagene). Names were converted to human gene symbols, whatever the organism studied; row order is not kept.

Genes (11): ALKBH2 ALKBH5 ALKBH8 FTO KDM2A KDM2B OGFOD1 PHF8 RIOX1 RIOX2 TYW5
Column: ktrs-03-01-1009331.nxml--Translational_Oxygenase
Caption: (Figs. 2 and 3) that represses rDNA transcription and cell growth and suppresses tumorigenesis22 (**Table 1**)  2OG-oxygenases with targets in ribosome biology and protein synthesis are frequently implicated in disease, particularly cancer. It should be noted that other substrates of these enzymes may exist in other biological contexts and that the critical targets of these enzymes involved in disease are often unclear, but may include the translational targets listed. The role of JmjC family 2OG-oxygenases in disease was recently reviewed by Oppermann and colleagues10KDM2AKDM2BPHF8ALKBH2ALKBH5FTOTET1-3ALKBH8TYW5MINA53NO66OGFOD1Jmjd4

Paper: PMC4682802
